Paper: PMC10150516 (part 6 of 10)
Source: Rummagene, which extracts columns of genes from supplementary tables. Genes are given as human symbols even where the study used another organism, and not in the table's order.

Column: 13073_2023_1179_MOESM2_ESM.xlsx-beta_cells-Gene
Genes (1128): A1CF, AACS, ABCC8, ABHD14A, ABLIM1, ABRACL, ACADVL, ACAT1, ACTB, ACTG1, ACTN1, ACTN4, ACTR3, ADCYAP1, ADH5, AGPAT2, AGT, AIG1, AIP, AKAP12, AKAP13, AKR7A2, ALDH1A1, ALG2, ALG5, ALKBH7, ANAPC16, ANG, ANP32B, ANXA2, ANXA4, ANXA5, AOPEP, APLP2, APOH, APP, AQP3, ARF5, ARFGEF3, ARG2, ARHGEF12, ARL1, ARL16, ARL2, ARL4D, ARL6IP4, ARL6IP5, ARLN, ARMCX3, ARPC1B, ARPC2, ARRDC4, ARX, ASAP1, ASB9, ASCL2, ASPH, ATF3, ATP1A1, ATP1B1, ATP2A2, ATP2A3, ATP2B1, ATP2B4, ATP5MC2, ATP5MG, ATP5PO, ATP6V0B, ATP6V0C, ATP6V0E1, ATP6V0E2, ATP6V1D, ATP6V1G1, B2M, BAG1, BCAM, BEX1, BEX2, BEX3, BEX4, BHLHE41, BID, BMI1, BMP5, BNIP3, BNIP3L, BRI3, BRK1, BSCL2, BSG, BTF3, BTF3L4, BTG1, BTG2, BTG3, C11orf58, C14orf132, C15orf61, C18orf32, C1D, C1QBP, C1QL1, C1orf122, C2CD4B, C8orf82, CACNB2, CACYBP, CADM1, CALM3, CALR, CALY, CAMK2G, CAMLG, CAMTA1, CAPN13, CAPZB, CARHSP1, CASR, CBR1, CBX6, CCDC85B, CCNI, CCNL1, CCS, CCT3, CCT4, CCT6A, CCT8, CD151, CD164, CD24, CD44, CD46, CD59, CD63, CD81, CD82, CD9, CD99, CD99L2, CDC37L1, CDH1, CDKN1C, CEBPD, CEBPZOS, CELF4, CENPC, CEP126, CFAP36, CFAP68, CFL1, CFL2, CHD2, CHGA, CHGB, CHID1, CHL1, CHM, CHMP1B, CHMP5, CHURC1, CIB1, CIRBP, CIROZ, CISD1, CISD2, CKLF, CLCN3, CLDN4, CLINT1, CLNS1A, CLTA, CLU, CMTM8, CNBP, CNTN1, COA3, COMMD3, COMMD6, COMTD1, COPA, COPRS, COPS2, COPS4, COPS6, COTL1, COX14, COX20, COX4I1, COX5A, COX7A2L, COX7C, COX8A, COXFA4L3, CPE, CPNE8, CRBN, CRH, CRIP1, CRYBA2, CSDE1, CSTB, CTNNB1, CTSB, CTSD, CTSL, CTSV, CTSZ, CUTA, CWC15, CXXC5, CYBA, CYCS, CYP2U1, CYSTM1, CYYR1, DAD1, DARS1, DBI, DBP, DCTN3, DCXR, DDIT3, DDT, DDX24, DHPS, DHRS2, DHRS7, DIRAS3, DLK1, DNAJA2, DNAJB9, DNAJC1, DNAJC12, DNAJC19, DNAJC3, DNAJC7, DPM3, DPP4, DSG2, DSTN, DUSP1, DUSP26, DUSP4, DUT, DYNLL1, EBAG9, EBPL, ECH1, EDARADD, EDF1, EEF1A1, EEF1A2, EEF1B2, EEF1D, EEF1E1, EEF1G, EEF2, EFHD2, EGFL7, EGR1, EGR3, EGR4, EHBP1L1, EHF, EID1, EIF1, EIF1AY, EIF1B, EIF2A, EIF2S2, EIF3D, EIF3E, EIF3F, EIF3G, EIF3H, EIF3K, EIF3L, EIF3M, EIF4A2, EIF4B, ELAPOR1, ELAVL4, ELF3, ELL2, ELMO1, EMC10, EMC2, EMC3, ENO1, ENO2, ENPP2, ENTPD3, EPRS1, ERGIC2, ERGIC3, ERICH5, ERO1B, ERP29, ESD, ETFRF1, ETV1, EZR, F10, FAAP20, FABP5, FADS1, FAM107B, FAM162A, FAM174A, FAM222A, FAM229B, FAM3B, FAP, FAU, FBXO17, FCGRT, FDFT1, FEV, FFAR1, FFAR4, FGFR1, FIS1, FKBP11, FLNB, FOS, FOSB, FOXP1, FRRS1L, FSTL5, FTH1, FTL, FUNDC2, FUS, FXR1, FXYD2, FXYD3, FXYD5, FXYD6, G3BP1, G6PC2, GABARAP, GABARAPL2, GAD2, GADD45B, GADD45G, GADD45GIP1, GAPDH, GC, GCG, GCH1, GCNT1, GCSH, GDF15, GEM, GHITM, GLB1, GLIS3, GLP1R, GLRX, GLS, GLUL, GNAI1, GNAS, GNG5, GNG7, GNPDA1, GOLGB1, GPAA1, GPC6, GPNMB, GPSM1, GPX2, GPX3, GPX4, GRIA3, GRN, GSN, GSTP1, GTF2A2, GTF2I, GTF3A, GUK1, H1-0, H1-10, H1-2, H2AC25, H2AJ, H3-3B, HADH, HAGH, HAX1, HCFC1R1, HES1, HIGD1A, HILPDA, HINT1, HINT2, HLA-A, HLA-B, HLA-C, HLA-E, HMGB3, HMGCR, HMGCS1, HMGN1, HNRNPA1, HNRNPA2B1, HNRNPU, HOOK2, HOPX, HPF1, HPRT1, HPS1, HSP90AA1, HSP90AB1, HSP90B1, HSPA8, HSPB1, HSPD1, HSPE1, IAPP, ID1, ID2, ID4, IDI1, IER2, IER3, IFI27L2, IFI30, IFT25, IGBP1, IGFBP2, IGFBP5, IGFBP7, IMP3, IMPA2, ING2, INHBA, INS, INSIG1, INSM1, IRS2, IRX2, ISCU, ISG15, ISL1, ISOC1, ITGB1, ITM2B, ITPR1, ITPR3, IVNS1ABP, JPT1, JSRP1, JUN, JUNB, KCNJ3, KCNJ6, KCNK16, KCTD12, KDELR1, KDELR2, KIF21A, KIF5C, KLF6, KLHL41, KRT18, KRT8, KTN1, LAGE3, LAMTOR1, LAPTM4A, LBH, LDHA, LDLR, LETMD1, LGALS1, LGMN, LIMA1, LMCD1, LMNA, LMO1, LOXL4, LPP, LRATD1, LRP11, LRPAP1, LRRC42, LRRFIP1, LSM5, LTAP1, LY6H, LYPLAL1, LYRM2, LYSMD2, MACC1, MACF1, MAFA, MAGED1, MAGEF1, MAN1A1, MAP1LC3A, MAPT, MARCKS, MCL1, MCUB, MDH1, MDK, MDP1, MEAF6, MED27, MEIS2, METAP2, METRN, METTL23, METTL5, MGAT4A, MGST3, MICOS13, MIDN, MIF, MIS18BP1, MLXIPL, MNX1, MOB1B, MPC1, MPC2, MPLKIP, MPP1, MRC1, MRFAP1, MRLN, MRPL20, MRPL33, MRPL34, MRPL40, MRPL43, MRPL51, MRPL57, MRPS24, MRPS33, MRPS35, MT-ATP6, MT-CO1, MT-CO2, MT-CO3, MT-CYB, MT-ND1, MT-ND2, MT-ND3, MT-ND4, MT-ND4L, MT-ND5, MT1E, MT1F, MT1X, MT2A, MTCL3, MTDH, MTPN, MTUS1, MTUS2, MUC13, MXRA7, MYG1, MYH10, MYL12A, MYL12B, MYO10, MYO1B, NAA20, NAA38, NACA, NANOS1, NANS, NAP1L1, NAPA, NBL1, NCOA7, NDFIP1, NDRG1, NDUFA10, NDUFA11, NDUFA12, NDUFA13, NDUFA5, NDUFA8, NDUFAB1, NDUFAF2, NDUFB10, NDUFB4, NDUFB5, NDUFB7, NDUFB8, NDUFB9, NDUFC2, NDUFS5, NDUFV2, NECTIN3, NEDD8, NEDD9, NEXMIF, NGRN, NHP2, NIPSNAP2, NKX6-1, NMB, NME2, NMRK1, NNMT, NOL3, NOL7, NOP53, NPM1, NPNT, NPTX2, NPW, NR0B1, NR3C1, NR4A1, NR4A2, NRDC, NSA2, NT5DC1, NTPCR, NUCB1, NUCLEOLIN, NUDC, NUDT14, NUDT4, NUDT9, OAZ1, OCIAD1, OCIAD2, OLA1, OLFM1, OLFM2, ORMDL1, OS9, OSBPL8, OSTC, OTULINL, P4HA2, PABPC1, PALLD, PALM2AKAP2, PAM, PAPPA2, PARK7, PARM1, PARVB, PCDH17, PCDH7, PCLO, PCMT1, PCMTD1, PCP4, PCSK1, PCSK2, PDCD5, PDE10A, PDE3B, PDIA3, PDK3, PDK4, PDLIM4, PDX1, PDZK1, PEBP1, PEG10, PEMT, PEPD, PER3, PERP, PFDN5, PFKFB2, PFN1, PFN2, PGK1, PGR, PGRMC1, PGRMC2, PHB2, PHGDH, PHIP, PIGP, PIGT, PIM3, PIN1, PIP4P2, PIPOX, PITHD1, PKIB, PKM, PLAC8, PLAGL1, PLCB4, PLCE1, PLCXD3, PLD3, PLEKHM2, PLIN2, PLIN3, PLK2, PMVK, POLR1D, POMP, POP5, POPDC3, PPA1, PPCS, PPDPF, PPIB, PPID, PPL, PPP1R1A, PPP1R2, PPP2R2B, PPY, PRDX1, PRDX2, PRDX3, PRDX5, PRELID3B, PRKAR1A, PRMT2, PROX1, PRSS23, PRUNE2, PSAP, PSIP1, PSMA1, PSMA2, PSMA3, PSMA6, PSMB1, PSMB5, PSMB6, PSMB7, PSMC1, PSMC3, PSMC5, PSMC6, PSMD12, PSME2, PTGES3, PTGR1, PTP4A3, PTPRN, PTPRN2, PTS, PYURF, QDPR, QTRT1, RAB11A, RAB12, RAB13, RAB2A, RAB3C, RAB4A, RABGGTB, RACK1, RAP2B, RASGRF1, RBIS, RBM47, RBP1, RBP4, RCN1, RDH14, REEP3, REEP5, RFX6, RGS16, RGS2, RGS4, RHEB, RHOA, RHOB, RNASE4, RNASEK, RNF13, RNF130, RNF187, RNF213, RNF6, RNF7, ROBO1, ROBO2, RPL10, RPL10A, RPL11, RPL12, RPL13, RPL13A, RPL14, RPL15, RPL17, RPL18, RPL18A, RPL19, RPL21, RPL22, RPL23, RPL23A, RPL24, RPL26, RPL27, RPL27A, RPL28, RPL29, RPL3, RPL30, RPL31, RPL32, RPL34, RPL35, RPL35A, RPL36, RPL36A, RPL36AL, RPL37, RPL37A, RPL38, RPL39, RPL4, RPL41, RPL5, RPL6, RPL7, RPL7A, RPL8, RPL9, RPLP0, RPLP1, RPLP2, RPP21, RPS10, RPS11, RPS12, RPS13, RPS14, RPS15, RPS15A, RPS16, RPS17, RPS18, RPS19BP1, RPS2, RPS20, RPS21, RPS23, RPS24, RPS25, RPS26, RPS27, RPS27A, RPS28, RPS29, RPS3, RPS3A, RPS4X, RPS4Y1, RPS5, RPS6, RPS6KA3, RPS7, RPS8, RPS9, RPSA, RRAGA, RRAGD, RRBP1, RSL1D1, RSL24D1, RTCB, RTN4, RTRAF, RWDD1, S100A10, S100A11, S100A6, SAMD11, SAMD5, SARAF, SAT1, SAT2, SAYSD1, SBDS, SCAND1, SCARB2, SCD5, SCG2, SCG3, SCGN, SCN1B, SCOC, SDC2, SEC11A, SEC11C, SEC14L1, SEC61B, SEC61G, SELENOF, SELENOH, SELENOW, SEMA3E, SEPTIN6, SEPTIN7, SERF2, SERP1, SERPINA1, SERPINB1, SERPINE2, SERPINI1, SESN3, SF3B5, SH3BGRL3, SH3KBP1, SH3RF1, SH3YL1, SHISAL2B, SHTN1, SIPA1L2, SIVA1, SIX3, SKP1, SLC22A17, SLC25A3, SLC25A36, SLC25A4, SLC25A6, SLC30A8, SLC38A10, SLC38A4, SLC3A2, SLC40A1, SLC6A6, SLC7A2, SLC7A8, SLIRP, SMARCA1, SMARCA2, SMDT1, SMIM22, SMIM24, SMIM26, SMOC1, SNRPN, SNX2, SNX3, SNX9, SOBP, SOCS1, SOCS2, SOD1, SOD3, SORBS2, SORL1, SPATS2L, SPC25, SPCS2, SPINK1, SPINT2, SPOCK3, SPTBN1, SPTSSB, SQLE, SQSTM1, SRD5A1, SRPRB, SRSF3, SSBP1, SSR3, SSR4, SST, SSX2IP, ST13, STBD1, STC2, STMN1, STMN2, STMP1, STRAP, STUB1, STX1A, STXBP6, SUB1, SUCLG1, SUMF2, SUMO1, SUMO2, SURF1, SURF2, SURF4, SVIP, SYF2, SYNE2, SYT13, SYT4, SYT5, SYT7, TACC1, TAF9, TAGLN3, TAPBP, TBCA, TBCB, TBCC, TBL1X, TCEA1, TCEAL3, TCEAL4, TCEAL8, TENT5A, TERF2IP, TFF3, TGFBR3, TGFBR3L, TGM2, TIMM13, TIMM8B, TIMP1, TIMP2, TIPARP, TJP2, TKT, TLCD4, TLE1, TLE5, TM4SF4, TMBIM4, TMBIM6, TMED3, TMED6, TMED8, TMEM126A, TMEM126B, TMEM132A, TMEM14A, TMEM14C, TMEM167A, TMEM176A, TMEM176B, TMEM178B, TMEM208, TMEM236, TMEM37, TMEM45B, TMEM9, TMSB10, TMSB4X, TNFSF10, TOMM20, TOMM22, TOMM5, TOMM7, TP53I13, TPI1, TPM3, TPM4, TPT1, TRAPPC2L, TRAPPC4, TRIR, TSC22D1, TSPAN1, TSPAN13, TSPO, TSR2, TSSC4, TSTD1, TTC3, TTC39C, TTR, TUBB2A, TUBB2B, TUSC3, TXN, TXNDC11, TXNIP, TXNL1, TXNRD1, UBA52, UBE2B, UBE2S, UBL3, UBXN1, UBXN4, UCHL1, UCN3, UQCR11, UQCRB, USH1C, VAMP2, VAPA, VDAC2, VDAC3, VEGFA, VEGFB, VGF, VIL1, VIM, VMP1, VPS29, VPS35, VPS37A, VTI1B, VWA1, WASHC3, WLS, WNT4, WSCD2, YIPF2, YWHAQ, ZBED11, ZC3H15, ZC3H3, ZCRB1, ZFP36, ZKSCAN1, ZMAT2, ZNF32, ZNF331, ZNF385D, ZNF428, ZNRF1

Column: 13073_2023_1179_MOESM2_ESM.xlsx-delta_cells-Gene
Genes (721): ABCC9, ABHD14A, ABHD15, ABHD16A, ABHD2, ACTB, ADGRL2, AGT, AHI1, AKAP12, AKAP9, ALCAM, ALDH1A1, ALKBH7, AMIGO2, ANK1, ANK3, ANXA11, ANXA2, ANXA4, APLP2, APOBEC2, APOH, APOL6, APOO, AQP3, ARF5, ARFGEF3, ARL6IP5, ARRDC4, ARX, ASCL1, ASCL2, ASPH, ATP1B3, ATP5F1A, ATP5MC2, ATP5MG, ATP6V0E1, ATP6V1D, ATP6V1G1, ATRX, ATXN7L3B, BAIAP3, BAMBI, BBX, BCHE, BEX1, BEX2, BEX4, BEX5, BHLHE41, BMP5, BORCS7, BPTF, BRI3, BRK1, BTF3, BTG2, BTG3, C11orf58, C12orf57, C12orf75, C18orf32, C1D, C1QL1, C1QTNF4, C22orf42, C2CD4A, C2CD4B, CA8, CABP7, CACNA2D1, CADM1, CADPS, CALB1, CALD1, CALR, CALY, CAMK2B, CAMK2G, CAMK2N1, CAPZA2, CASD1, CASR, CBLN4, CCPG1, CD164, CD44, CD59, CD68, CD9, CD99, CDC5L, CDCP1, CDK14, CDK2AP1, CDKN2A, CELF4, CEP15, CEP41, CFAP36, CHCHD2, CHD9, CHGA, CHGB, CHID1, CHM, CHST9, CHURC1, CIB1, CIRBP, CISD1, CLTA, CLU, CMAS, CNIH2, CNTN1, COMMD6, COPRS, COTL1, COX14, COX5A, COX7A2L, COX7C, COXFA4, COXFA4L3, CPD, CPE, CRYBA2, CSTB, CTSB, CTSD, CTSZ, CXXC5, CYB5A, DAD1, DAPL1, DBI, DCTN3, DDAH2, DDX24, DDX5, DECR1, DEPP1, DHRS2, DHRS7, DIRAS3, DNAJA1, DNAJA2, DNAJC12, DNAJC7, DNALI1, DPP4, DPP7, DPYSL3, DSTN, DUSP1, DUSP26, DYNLL1, ECEL1, ECHS1, ECI2, EDF1, EDN3, EEF1A1, EEF1A2, EEF1B2, EEF2, EEIG1, EGFL7, EGR1, EGR2, EGR3, EGR4, EHF, EID1, EIF1, EIF1B, EIF3E, EIF3H, EIF3K, EIF4A2, EIF4EBP1, ELAPOR1, ELAVL4, ELF3, ELL2, ELP4, EMC2, EMP2, EPCAM, EPHX2, EPRS1, ERH, ERLN, ERO1B, ETV1, EXOC6, EZR, F10, FABP5, FAM171B, FAM177B, FAM3C, FANCF, FAP, FAU, FBXL15, FEV, FFAR4, FGF14, FIS1, FNDC3A, FOS, FOSB, FOXP1, FRZB, FTH1, FTL, FXYD3, FXYD5, G6PC2, GABARAP, GABARAPL2, GABRB3, GABRG2, GAD2, GADD45A, GADD45B, GADD45G, GC, GCC2, GCG, GHSR, GLRX5, GLS, GLUL, GNAS, GNG10, GNG12, GNG4, GPAT4, GPX3, GPX4, GRIA3, GSTP1, GTF2A2, GTF3A, H3-3A, H3-3B, HACD3, HADH, HAP1, HEPACAM2, HERPUD1, HES1, HHEX, HIGD1A, HINT1, HLA-B, HLA-E, HMGB3, HMGN2, HMGN3, HNRNPA1, HNRNPD, HNRNPK, HNRNPM, HOPX, HPGD, HPN, HSD17B10, HSP90AA1, HSP90AB1, HSPD1, HTATSF1, IAPP, ICA1L, ID4, IDS, IER2, IER3, IFI30, IFT25, IGFBP2, IGFBP7, INHBA, INS, INSIG1, INSM1, IRX2, ISCU, ISL1, ITGB1, ITM2B, ITM2C, JMJD1C, JPT1, JUN, JUNB, JUND, KCNH2, KCNJ6, KCNJ8, KCNMB2, KCNT2, KCTD12, KIF1A, KIFAP3, KLF6, KLHL41, KRT10, LAMTOR1, LAPTM4B, LBH, LCORL, LEPR, LEPROT, LGALS1, LIMS1, LMO2, LOXL4, LPP, LRATD1, LRFN5, LRRC42, LY6H, LYRM2, LYSMD2, MACROH2A1, MAFB, MAGEF1, MAL2, MAP1A, MAP1B, MAP1LC3A, MAP2, MAP6, MAP9, MBNL2, MCRIP1, MDH1, MDK, MDP1, MEAF6, MEST, METRN, METTL26, MGAT4A, MGST2, MLPH, MOB1B, MORN2, MPHOSPH8, MRAP2, MRC1, MRLN, MRPL20, MRPL40, MRPL51, MRPL57, MRPS26, MS4A8, MSMO1, MT-ATP6, MT-CO3, MT-CYB, MT-ND4L, MT1X, MT2A, MTIF3, MTPN, MTURN, MTUS1, MUC13, MYL12A, MYL6, MYL6B, MZT2A, NAA20, NACA, NBEAL1, NBL1, NCAM1, NCOA7, NCS1, NDFIP1, NDN, NDRG1, NDRG4, NDUFA11, NDUFAB1, NDUFB4, NDUFC2, NECTIN3, NEUROD1, NHERF1, NME3, NOL4, NPDC1, NPNT, NPW, NPY, NR4A2, NSA2, NSG1, NUCB1, NUDT4, NUDT9, OCIAD1, OCIAD2, OLFM2, OPRD1, OSTC, P4HB, PAIP2, PAIP2B, PAK3, PALLD, PAPPA2, PAPSS2, PARK7, PARM1, PARP1, PARVB, PAX6, PBX1, PCBD1, PCLO, PCMTD1, PCP4, PCSK1, PCSK1N, PCSK2, PDCD6, PDE3B, PDK3, PDK4, PDLIM1, PDLIM4, PDX1, PEG10, PEMT, PFDN5, PGRMC1, PHB1, PIGP, PIGT, PIN1, PIPOX, PJA2, PKIB, PLAAT3, PLAAT4, PLAC8, PLCE1, PLD3, PLEKHB1, PLIN2, PLIN3, PLK2, PMVK, PNRC2, POLR2F, POMC, PON3, POU3F1, PPDPF, PPIG, PPL, PPP1R14B, PPP1R1A, PPY, PREPL, PRG4, PRKACB, PROX1, PRSS23, PSIP1, PSMA3, PTPRN, PURA, PWWP2A, QDPR, RAB12, RAB13, RABGAP1L, RACK1, RADX, RALYL, RASD1, RASSF6, RBP1, RBP4, RCAN3, RGS17, RGS2, RGS4, RGS9, RHOB, RHOBTB3, RIN2, RINL, RNASEH2C, RNASEK, RNF7, RPL10, RPL10A, RPL11, RPL12, RPL13, RPL14, RPL15, RPL18, RPL19, RPL21, RPL22, RPL23, RPL23A, RPL24, RPL26, RPL27A, RPL3, RPL30, RPL34, RPL35A, RPL36AL, RPL4, RPL5, RPL6, RPL7, RPL7A, RPL9, RPS10, RPS11, RPS12, RPS13, RPS14, RPS15A, RPS16, RPS20, RPS23, RPS24, RPS25, RPS27A, RPS29, RPS3, RPS3A, RPS4X, RPS4Y1, RPS5, RPS6, RPS6KA3, RPS7, RPS9, RPSA, RRBP1, RSF1, RSL24D1, RTN4, RTP4, RUNX1T1, S100A10, S100A11, S100A6, S100B, SAMD5, SAP18, SARAF, SAT1, SCAND1, SCCPDH, SCD5, SCG2, SCGB2A1, SCN1B, SCOC, SCRN1, SEC11C, SEC61B, SEC62, SELENOH, SELENOM, SELENOW, SEPTIN11, SEPTIN7, SERPINA1, SH3BGRL, SH3RF1, SIVA1, SKP1, SLC12A5, SLC17A6, SLC25A4, SLC25A5, SLC25A6, SLC30A8, SLC38A1, SLC38A4, SLC3A2, SLC4A8, SLC7A2, SLC7A5, SMC3, SMCO4, SMDT1, SMIM22, SMIM24, SNAP25, SORL1, SPAG16, SPC25, SPCS2, SPOCK3, SPTBN1, SRP14, SRSF9, SSB, SSR4, SST, SSTR2, ST13, STAG2, STAU2, STUB1, STXBP5L, STXBP6, SUMO1, SUMO2, SURF4, SVIP, SYNE2, SYNGR4, SYT1, SYT13, TAF7, TAGLN2, TAGLN3, TAMALIN, TBCC, TCEAL2, TCEAL3, TCEAL4, TCEAL5, TCEAL6, TCEAL8, TCF4, TENM3, TERF2IP, TIMP2, TIPRL, TLE5, TM4SF4, TMA7, TMBIM4, TMBIM6, TMED6, TMED8, TMEM167A, TMEM176A, TMEM176B, TMEM205, TMEM236, TMEM45B, TMEM54, TMEM59, TMEM61, TMOD1, TMSB10, TMSB4X, TMX4, TOMM7, TP53I13, TPD52, TPM3, TPM4, TPPP3, TPT1, TRAPPC5, TRIR, TSC22D1, TSHZ2, TSTD1, TTC3, TTC39B, TTR, TUBB2A, TXNIP, UBB, UBE2B, UBE2I, UBXN1, UBXN4, UCHL1, UCN3, UNC5B, UQCRB, UQCRH, VAMP2, VEGFA, VEGFB, VGF, VIM, VMP1, VPS35, WASL, WSB1, XBP1, XRCC5, YPEL3, ZBED11, ZBTB20, ZFP36, ZKSCAN1, ZNF292, ZNF32, ZNF326, ZNF428, ZNF483, ZNF706

Column: 13073_2023_1179_MOESM2_ESM.xlsx-gamma_cells-Gene
Genes (662): ABCB1, ABCC8, ABCC9, ABHD2, ABLIM1, ACADVL, ACSL1, ACTG1, ADAMTSL2, ADCYAP1, ADGRL2, AGT, AHR, AKAP12, AKAP9, ALDH1A1, ALDH2, AMOTL1, ANK3, ANXA2, ANXA4, APLP1, APMAP, APOBEC2, APOH, AQP3, ARHGAP5, ARHGEF3, ARPC1B, ARPC3, ARRDC4, ARSL, ARX, ASCL2, ASPH, ATP1A1, ATP1B1, ATP2A3, ATP5F1E, ATP5IF1, ATP5MC1, ATP5MC3, ATP5MK, ATP6AP1, ATP6AP2, ATP8A1, ATRAID, B2M, BAG1, BAX, BBX, BCAM, BEND7, BHLHE41, BMERB1, BNIP3, BPTF, BTG1, BTG2, C12orf75, C1GALT1, C1QBP, C1QL1, C1QTNF4, C1orf122, C2CD4A, C2CD4B, CACNA1A, CACNA2D1, CACNA2D2, CALB1, CALD1, CALR, CALY, CAMK2G, CAMK2N1, CARTPT, CCPG1, CD24, CD63, CD68, CD81, CD9, CD99, CD99L2, CDC42EP3, CDKN1C, CEP126, CFC1, CFL1, CHCHD10, CHCHD2, CHGA, CHGB, CHMP2A, CHRM3, CIAO2B, CIB1, CIRBP, CKLF, CKS1B, CLDN7, CLEC11A, CLIC1, CLU, CMTM8, CNIH2, CNPY2, CNTN4, COMTD1, COPS9, COPZ1, COTL1, COX17, COX6A1, COX6C, COX7A2, COX7B, COX7C, COXFA4, COXFA4L3, CPLX2, CPNE3, CREBRF, CRH, CRIP1, CRIP2, CRYBA2, CTSA, CTSB, CTSZ, CTTNBP2, CXXC4, CYB5A, CYCS, CYP51A1, CYSTM1, DAD1, DBI, DDIT3, DDR1, DDX17, DDX5, DEPP1, DEPTOR, DHRS2, DIRAS3, DLK1, DNPH1, DPP4, DPYSL3, DSP, DST, DUSP26, DYNC1H1, DYNC1LI2, DYNLT1, DYNLT3, ECE1, EEF1B2, EEF2, EFHD2, EGFL7, EGR1, EGR2, EGR3, EGR4, EHBP1, EHF, EID1, EIF1, EIF3I, EIF4A1, EIF4B, EIF4EBP1, EIF4G2, ELAVL4, EMC10, ENO1, ENTPD2, ERLN, ERP29, ERRFI1, ETV1, F10, FAM162A, FAM174B, FAM3B, FAP, FDPS, FFAR4, FGB, FGD4, FGFR1, FKBP11, FKBP2, FNDC3B, FOS, FOSB, FOXP2, FTH1, FUCA2, FURIN, FXYD2, FXYD3, FXYD5, GAD2, GADD45A, GADD45B, GAPDH, GC, GCG, GCHFR, GCNT3, GLG1, GLS, GLT8D2, GNAI1, GNAS, GNG12, GOLM2, GPX2, GPX3, GPX4, GRAMD1B, GRN, GTF2H5, GTF2I, GUCY1A1, H1-2, H2AJ, H2AZ1, HADH, HEPACAM2, HERPUD1, HES1, HGD, HIGD1A, HILPDA, HINT1, HLA-A, HLA-B, HLA-C, HLA-E, HMGB3, HMGN2, HNRNPA1, HOPX, HPGD, HPN, HPS1, HSP90B1, HSPA1A, HSPA5, HSPD1, HSPE1, HTATIP2, IAPP, ID1, ID2, ID4, IDI1, IER2, IER3, IER3IP1, IFI27L1, IFI30, IGF2R, IGFBP2, IGFBP5, IGFBP7, IL6ST, INPP4B, INPP5F, INS, IRX2, ISL1, ITGB1, ITM2C, JPT1, JSRP1, JUN, JUNB, KCNH6, KCNJ8, KCNK16, KCNMB2, KCTD12, KDELR1, KLF6, KLF9, KLHL41, KRT18, KRTCAP2, LAGE3, LAMP1, LAPTM4A, LBH, LDHA, LDLRAP1, LGALS1, LGALS3BP, LMAN1, LMAN2, LMO1, LMO3, LONRF2, LOXL4, LRATD1, LRCH3, LRMDA, LRRFIP1, LSM2, LSM3, LSM5, LTBP3, LTBR, LY6H, MACROH2A1, MAFA, MAFB, MAGED1, MANF, MAP1B, MAP2, MAPK8IP2, MAPRE1, MARCKS, MAST4, MBP, MCL1, MCUB, MDFIC, MDH2, MEIS1, MEIS2, METTL5, MGAT4A, MIF, MLLT3, MMRN1, MOB1B, MRC1, MRLN, MSMO1, MT-ATP6, MT-CO3, MT-CYB, MT-ND1, MT-ND2, MT-ND3, MT-ND4, MT-ND5, MT1E, MT1F, MT1X, MT2A, MTPN, MUC13, MXD4, MYDGF, MYL12B, MYL6, MYO1B, MZT2A, MZT2B, NAA20, NACA, NBL1, NDRG1, NDUFB9, NDUFV2, NECTIN3, NEURL1, NEUROD1, NHERF2, NHP2, NKX2-2, NMB, NME1, NME2, NPAS4, NPDC1, NPM1, NPNT, NPTX2, NPW, NR0B1, NSG2, NUCB2, NUCKS1, OLFM2, OSBPL8, OST4, OSTC, OTULINL, PALLD, PAM, PAM16, PAPPA2, PAPSS2, PARM1, PARVB, PAX6, PBX1, PBXIP1, PCBD1, PCDH10, PCDH17, PCDH9, PCLO, PCM1, PCMTD1, PCP4, PCSK1N, PCSK2, PDE10A, PDE3A, PDE3B, PDE4DIP, PDIA3, PDIA6, PDK3, PDK4, PDLIM1, PDZD8, PEBP1, PEG10, PEMT, PFDN2, PFN1, PFN2, PGK1, PGR, PHIP, PLAC8, PLCE1, PLCG2, PLD3, PLEKHB1, PLIN2, PLK2, PLP2, PLXNB2, PODXL2, POMP, PON3, POPDC3, PPA1, PPIA, PPIB, PPP1R14B, PPP1R1A, PPY, PRDX2, PRDX3, PRDX4, PRDX5, PRELID1, PRKACB, PRSS23, PRXL2A, PSMA7, PSMB1, PSMB3, PSMB6, PSMD8, PSME2, PTGFR, PTMS, PTP4A3, PTPRF, PTPRN2, PTS, PXK, QPCT, RAB11A, RABGAP1L, RAN, RANBP2, RAP1GAP, RASD1, RASGRF1, RBCK1, RBFOX3, RBP1, RBP4, RCAN3, REEP5, REV3L, RFX6, RGS4, RGS9, RHEB, RHOA, RHOBTB3, RNASEH2C, RNASEK, RNF2, RPL10, RPL12, RPL17, RPL18A, RPL26, RPL27, RPL28, RPL29, RPL3, RPL32, RPL36A, RPL36AL, RPL7A, RPL8, RPLP0, RPS18, RPS19, RPS2, RPS27L, RPS3, RPS7, RSF1, RXYLT1, S100A10, S100A11, SAMD5, SAT1, SAT2, SCD, SCG2, SCG3, SCG5, SCGB2A1, SCGN, SDC2, SDF2L1, SEC11C, SEC24D, SEC61B, SEC61G, SELENOM, SEMA3E, SERF2, SERTM1, SF3B5, SH3BGRL3, SHISAL2B, SLC25A5, SLC25A6, SLC30A8, SLC38A4, SLC3A2, SLC40A1, SLC43A2, SLC6A4, SLC7A2, SLC7A8, SLC8A1, SLITRK6, SMIM14, SMIM22, SMIM30, SMIM5, SMPD1, SNRPD1, SNRPG, SNX29, SORBS2, SORL1, SPCS1, SPCS2, SPINT2, SPOCK1, SPPL2A, SPTBN1, SQLE, SQSTM1, SSR2, SSR3, SST, STMN2, STXBP5, STXBP6, SUB1, SUCNR1, SURF4, SYNE1, SYNE2, SYNGR4, SYT16, SYT17, TAF10, TAGLN2, TAGLN3, TAMALIN, THSD7A, TIMP1, TIMP2, TKT, TLE5, TM4SF4, TMBIM6, TMED10, TMED3, TMEM147, TMEM208, TMEM236, TMEM258, TMEM37, TMEM47, TMEM54, TMEM59L, TMEM9, TMOD1, TMSB10, TMSB4X, TNFRSF12A, TNFSF10, TNRC6A, TOMM5, TOMM6, TOP2B, TOX, TOX3, TPD52, TPI1, TPM4, TPPP3, TRIB1, TRIM2, TRMT112, TSPAN1, TSPAN13, TTC3, TTLL7, TTR, TUBA1B, TUBB, TUBB2A, TUBB4B, TXNIP, UBC, UBE2S, UCN3, UGDH, UQCC2, UXT, VDAC2, VEGFA, VGF, VIM, VKORC1, VMP1, WFS1, WNT4, YBX1, YPEL2, YWHAZ, ZBTB20, ZBTB38, ZFAND5, ZKSCAN1, ZNF503
